Gene lists read by software from the paper's tables and supplementary files (Rummagene). Names were converted to human gene symbols, whatever the organism studied; row order is not kept.

Genes (797): HDAC9, COQ7, S100A12, SLC46A3, KDM6A, SLC38A12, ZNF567, WASHC4, DUSP28, HSD17B14, ATP6V0A4, H1-4, ERP27, TDRKH, BCS1L, DPH5, PTPN11, GOLGA8A, PCDH19, CCRL2, RNF126, TM6SF1, ARPC4, KRTAP4-7, AGR3, TMEM182, GRPEL1, LCMT1, ZDHHC5, WASHC1, MDGA2, FAM78A, ZNF791, OC90, UVRAG, GNB5, SLPI, ACVR1, ELOC, RND2, PEG10, KMT2D, ADAM9, SMAD5, IRAK3, NR2F6, NECAB1, ANKS6, KAT14, PLIN4, CLTC, TMED9, SUV39H2, ZNF250, EMC8, NARS2, JARID2, ESR1, BZW2, MBTPS2, CCR3, DONSON, TMEM176A, HMGB1, NSMCE4A, ALG5, GPR55, FOXM1, DNMT1, IRF8, DRD2, B4GALT7, HK1, SLC28A1, CNOT4, HIRA, DRD1, JDP2, TIMP2, HS2ST1, GTPBP4, NAT2, PLD3, SERTAD4, SEC22C, CENPV, TCF19, ASB7, ETFA, C5AR2, NR6A1, EIF2B1, VPS26A, ELANE, GRID1, EMC2, OR52W1, PFDN4, CPVL, GP2, CCR9, BAMBI, LRIT3, AAAS, MRPS27, NOC4L, NUTM2B, NDUFAF1, NDUFAF2, EMC7, NHERF1, EMC4, TAPT1, TAT, OFD1, SETD1A, STOX2, PIK3C3, ATG16L1, OAS1, ATG14, NDOR1, ISCA2, CHRNB3, TOR1AIP1, EIF4G2, MAPK3, MIPOL1, EPYC, NPC2, SORCS2, CSNK2B, ADAM12, PKP2, TPRG1, PTBP2, PI3, COMMD2, IFI44, MIDN, PARPBP, SMG5, ZBTB26, PABPC1, ARVCF, ZKSCAN2, OLIG1, EMC9, MIB1, ANXA13, UBR4, CYB5B, KCNS1, TMEM151A, FRYL, H2AZ1, STAMBP, KRTAP15-1, INTS2, ABL1, ATP6V1B2, COMMD3-BMI1, PPT1, YTHDF1, AGTR1, CCZ1B, EXT1, ATP6V0C, DTX2, HSD17B2, MPG, ALPI, UST, EMC6, OR2V2, RANBP10, FLT3, SARDH, APRT, RP1, MKX, MMS19, GOLGA2, AJUBA, ZFP91, CDCP1, NPIPA5, SHD, LIMD1, IER5L, CPAMD8, ROR2, RAC2, PI4KB, LYN, WLS, BPTF, USP17L1, CFTR, VWCE, TCEAL9, CHD6, EMC1, A2M, CIB1, SPATC1, USP17L11, VTA1, LTF, CCDC93, POU6F2, GPRIN1, EP300, PSMD4, C3AR1, COMMD3, GPR155, ELOA, SIL1, GPR50, NHLH2, IGDCC3, SDS, NGDN, NR5A2, SACM1L, SMARCD2, FNDC10, PLIN2, EIF3I, ATP5PB, FBXW2, HHEX, EIF3C, KCNK18, RBX1, ATP6V1E1, UTRN, SPANXA1, ZNF880, OSBPL8, MYL6B, DRD3, CCDC22, ATP6V0D1, MYO1H, EEF2KMT, LMLN, RAB7A, PDP2, DNMT3A, IL23A, CRYAA, ANKZF1, PITPNM1, CAB39, TYK2, IFTAP, ZNF616, DDX18, PIGO, LGI2, ACTR2, C2orf78, XCR1, SPEN, ACTR3, AKAP17A, ARHGEF18, SMARCA5, PECAM1, SMARCB1, POU5F1, MRPS25, STK11, SCYL2, NKX3-1, SLC25A24, EMC10, GNPTAB, CUL4A, TMEM41B, TRIM28, AKR1B1, BRD4, RAB1A, ADAM17, ACY1, PCBD1, EPHX3, ATP6V1G1, NAGK, IRS2, ABO, KDM3B, MMP21, EGFR, PSAP, B3GNT7, DDX47, PCF11, SRP54, SUPT16H, EIF4E2, TMEM266, MOGS, MRPS5, RBM28, OR5K3, RNASEK, HMOX1, LST1, TINF2, ACOX1, CAPN8, SSH1, TRIM59, IL1R1, FEM1A, PPARG, ESR2, G3BP1, ARSD, YJU2, CHD7, EMC3, COLEC11, THAP7, P3H1, CCR1, ECSIT, LGALS3BP, ACVR1B, XAGE2, TOMM70, UBAP2L, PAH, GTF2B, RPL12, NDRG4, PRR15L, DPP4, HDGFL3, COL7A1, ACBD3, TRIB1, JAK2, EIF3CL, PRAME, OGG1, MYCL, NDUFB2, LCT, JMJD6, TIPE1, EGR1, SNX27, ELP3, LMAN2, ZNF599, SACK1B, KAT6A, ERI2, MYDGF, CXXC1, RAB18, BCL9L, CLIP4, FNTB, ALG8, TONSL, SMIM22, DPP9, ATP6V1C1, CHD8, ERBB2, CAV1, CHRNB4, RSPH1, CDK7, PPHLN1, PRODH2, SMCO1, PAK5, SMARCE1, RDX, FYCO1, DPEP2, SIRT1, RAB2A, C5orf15, TMPRSS2, HEMK2, FSTL4, C20orf202, PDPR, NUDT4, APOBEC3F, NUAK2, TIMM10, IGF1, GDF6, SH3YL1, THBS4, UBXN7, SCAP, VSTM2A, CX3CL1, TRMT61A, FSD1, MRPS2, USP33, ARF6, INTU, DHX16, RHOA, PTPRR, ZNF488, POLA1, IFNGR2, DRD5, WDR82, MMGT1, HSD17B4, ADGRB1, AP2M1, PIR, GAREM2, CNOT1, ERP44, ASH2L, SLC37A3, ZNF552, PSMA4, DYRK1A, ANKFN1, NEU1, CHMP2A, CASP5, MAML1, POTEC, TET1, PIAS1, TET2, WDR18, VTN, OAS3, ACE2, CCDC91, SLC22A17, MPHOSPH8, OS9, FASTKD5, HIPK4, NDUFA2, HOMER2, UBXN6, EXOC8, DDI2, KCTD5, STX4, PSMB9, ERVV-2, SFT2D1, ZEB2, PEG3, ATP6V1H, EBP, AKR1B15, PDZRN4, HEPH, RAD54L2, MDH2, LAMP2, CTSB, CYS1, VGLL3, LAMP5, TFF1, SLC1A5, MT1A, AGTR2, ARPC4-TTLL3, WRAP53, DMGDH, MGAM2, ARPC3, FAM229A, SNAI1, RFX1, CCDC77, RHBDD3, VMP1, GDA, IL10RB, PTGES2, RTN4, GOLGA8O, EARS2, MED17, WDR91, PTPRS, RAD23B, TFAP4, TET3, ARNT, OTUD6B, ZYG11B, NOMO1, ACTR1A, MAS1, TMEM106B, SLC39A4, C4BPB, ALDOA, NUDT16L1, SEPSECS, PLXDC2, CEP350, ARID1A, CNTRL, DGKE, GLIPR1L1, HNF4A, BRF1, GPAA1, DPYSL3, DNM2, ILK, CR1, IL1R2, TCN1, LIN54, RTP3, LGR4, PPRC1, ELOB, CTSV, LZTFL1, NDUFB9, PHIP, DDX60, HSD3B1, PWWP3B, PRRC2A, CNOT6L, ARHGAP26, ATP6AP1, BECN1, IFNGR1, MAT2B, LRRC66, FAM25A, GNB1, BEX1, LTK, ASCL1, NPC1, LRRC2, RPL35, EXTL3, HDGFL2, KLHL21, SIK1, VPS29, KITLG, UGP2, SPTY2D1, LRP12, TNF, GREB1L, RAC1, PIAS3, DRD4, DDC, CCDC178, MRAP2, LDLRAD3, CLCA4, CRYBB2, PIGR, PLIN5, KRT15, PMCH, CAPN9, AGPS, ARF1, ZNF799, ZNF217, ALG11, HOXB3, GBGT1, REEP6, SMARCC1, SLX1A, DPF2, VPS35, ECM2, TOX, TAS2R41, DCAKD, CDC42, MAPK1, SLC25A28, STAG2, FURIN, CTSK, RITA1, TRAF3, ZNRF1, GMDS, SRPK1, GBP3, SAA2, TTLL9, SLC22A25, HAO1, ZNF439, CCR2, TMEM97, CHIC2, PLCD3, ADGRG7, TRIAP1, HAT1, TMPRSS4, BRD2, CENPF, OR8K5, SLC3A2, RPP21, CCR5, ATP6V1A, CXCR6, KRTCAP2, FCAMR, ACAD9, PCID2, OAS2, SLC25A29, IFNAR1, LRRC19, THSD4, VPS39, COL17A1, ARF5, RBM44, FBXO42, PIAS2, DLGAP4, FBXO22, DNMT3B, NME3, POLR3A, HNRNPA2B1, PCDH17, GAPDH, FAM91A1, IFNAR2, CDH12, IL17RA, SEC24B, RPH3A, C1orf74, GIGYF2, MEX3D, SAA1, DPEP1, ZNF628, PRPF40B, BAALC, VPS11, NDNF, CPN2, MNAT1, DENR, CXCL9, GINS1, ODF4, BRPF1, FIG4, ZC3H18, GTF3C5, MTTP, H2BC11, NAA40, BECN2, JUN, FMN2, DDX10, TSPY1, NKAP, SMAD4, SIGMAR1, NONO, KCNH3, SIRT5, MT1H, VAC14, ATP6V0B, ZC3H15, SPNS1, PPIL3, ZBTB41, ATP6AP2, PCNT, KCNMB3, LRRFIP2, BAX, PGBDF, GALNT5, TNPO1, HIF1A, TOM1L1, RPF2, MUC21, WDR81, CTSS, SMARCA4, PSME1, VCP, SIAH1, C1orf174, FAM162A, RPEL1, DPP3, SNUPN, VMA12, CTSL, TUBAL3, POLRMT, ADAMTS6, SFPQ, TRIP12, F13B, LCN2, DNAJC19, LDB1, TRMT6, ULK1, RPE, SLC30A9, SLC6A20, EXOC2, CD46, SYNC, FBXO33, MTSS2, CCNI, CPOX, PHF6, APBA1, NPTX2, MIXL1, ANAPC1, TEFM, SLC4A4, ASAP1, MYO7B, ELL, UROD, AGER, C3, KDM1A, RPS11, LBH, CABIN1, SEC61G, SRRD, BNIP5, IL6, HKDC1, JAK1, LAMA4, NUP62, TRDMT1, SAAL1, ACSF3, CCHCR1, ATRX, TM4SF20, ZNF503, NKRF, C5, MYOCD, ELOVL3, ERGIC1, ZMYM2, ACE, S100A7, TBCA, WIPF2, SHF, ZNF257, PLIN3, EREG, PDAP1
Column: ppat.1010377.s016.xlsx-focused_HuH7-WT_day14_gene-id; ppat.1010377.s015.xlsx-focused_ACE2-enriched_gene-id; ppat.1010377.s015.xlsx-focused_ACE2-enriched_gRNA-Gene; ppat.1010377.s014.xlsx-focused_WT_gene-id; ppat.1010377.s014.xlsx-focused_WT_gRNA-Gene; and 1 more
Caption: pool revealed no bias in genes influencing cellular viability or proliferation (S4 Fig and **S7 Table**)  Analysis of gRNA enrichment in FACS input relative to plasmid pool for HuH7 wild-type focused CRISPR screen.MAGeCK output for gene-level gRNA enrichment or depletion in the HuH7 wild-type ACE2 screen, comparing starting plasmid pool to FACS input on day 14 of the screen. Negative log2-fold change and RRA scores indicate gRNA depletion in day 14 samples (gene disruption reduces cellular fitness).(XLSX)  Click here for additional data file

Genes (25): STAG2, GPAA1, STK11, TFAP4, KMT2D, UROD, BRPF1, ZNF217, BRD2, GREB1L, KDM6A, HHEX, MOGS, MIDN, EP300, NR6A1, CHD8, SMAD4, KAT6A, UGP2, ARNT, BAMBI, HNF4A, ACE2, PIAS1
Column: ppat.1010377.s019.xlsx-Sheet1-Individual_gRNA_sequences_for_lentiCRISPR_single_gene_targeting_studies
Caption: on its degree of enrichment or depletion in the secondary screens. Each individual gRNA (**S10 Table**)  Individual gRNA sequences used for single gene lentiCRISPR targeting.The indicated gRNA sequences were selected based on their enrichment or depletion in CRISPR screens for ACE2 abundance.(XLSX)  Click here for additional data file

Genes (23): TOM1L1, PPHLN1, ANKS6, CENPV, MED17, ADGRB1, TTLL9, SFPQ, AGER, LDLRAD3, SYNC, COQ7, ZEB2, SETD1A, ZNF552, STOX2, SLX1A, CRYBB2, CRYAA, GLIPR1L1, OR5K3, HAO1, S100A7
Column: ppat.1010377.s010.xlsx-gene_list-this_study
Caption: first defined a list of candidate genes from several different sources (Fig 1A and **S1 Table**)  CRISPR library design.Primary sources and selection criteria are indicated for the gene lists that comprise the focused CRISPR library of potential ACE2 modifiers.(XLSX)  Click here for additional data file

Genes (24): SEC22C, IL6, COL7A1, APRT, NOC4L, B3GNT7, UROD, ARVCF, GAREM2, ASAP1, ERBB2, PSAP, DPP3, PSMA4, GTF2B, OR52W1, BAMBI, SLC37A3, XAGE2, RPL35, ACTR1A, WIPF2, RNF126, CHMP2A
Column: ppat.1010377.s010.xlsx-gene_list-Unnamed_2

Genes (25): ATP6V0A4, GPRIN1, UBXN7, KRTCAP2, CXXC1, RANBP10, KAT6A, LGR4, UGP2, TDRKH, AJUBA, MNAT1, BCL9L, AAAS, RAC2, SSH1, RBX1, SLC22A25, VTA1, ATP6V1E1, CNOT6L, MAML1, LRRFIP2, KITLG, HNF4A
Column: ppat.1010377.s010.xlsx-gene_list-Unnamed_3

Genes (24): ZNF217, MIDN, REEP6, SLC25A28, UROD, RPL12, POLRMT, SLC38A12, PPRC1, CHD8, ILK, NR5A2, USP17L11, KRTAP4-7, ELANE, MPG, ECM2, EIF2B1, GAPDH, STK11, NR6A1, STAG2, HHEX, GREB1L
Column: ppat.1010377.s010.xlsx-gene_list-Unnamed_4

Genes (15): SMAD4, TRAF3, UBXN7, RAD54L2, JMJD6, ARID1A, PHIP, SMARCA4, SH3YL1, DYRK1A, LDB1, SERTAD4, DPF2, KDM6A, ACE2
Column: ppat.1010377.s010.xlsx-gene_list-Wei_J_et_al_1

Genes (6): TRIP12, BPTF, NONO, HIRA, NDOR1, CABIN1
Column: ppat.1010377.s010.xlsx-gene_list-Unnamed_6

Genes (57): MMS19, OTUD6B, SMARCC1, TRIM28, UBXN7, KMT2D, TRAF3, ELOA, ACE2, DPF2, DYRK1A, EIF3C, FNTB, RAD54L2, SMARCA4, TRMT61A, EP300, KDM6A, CTSL, PCBD1, ZC3H15, SMAD4, SRRD, SMARCD2, SMG5, SPTY2D1, CDK7, HAT1, PHF6, H2AZ1, SIK1, ACVR1B, ELP3, SIAH1, PHIP, C20orf202, PI4KB, SLC4A4, PDAP1, CAB39, STK11, TRMT6, LDB1, EIF4G2, SMARCE1, SUV39H2, HMGB1, RPS11, SMAD5, NAA40, JMJD6, IER5L, EIF3CL, ACVR1, ZNF628, ARID1A, SMARCB1
Column: ppat.1010377.s010.xlsx-gene_list-Unnamed_7

Genes (26): ZMYM2, KDM3B, NONO, HEMK2, FBXO22, KAT14, FBXO42, MNAT1, ATRX, JUN, HIRA, RPEL1, H1-4, PIAS1, ASB7, NKRF, WRAP53, CHD7, ALDOA, ELL, ZNF250, KDM1A, UBR4, RPE, SMARCA5, PIAS2
Column: ppat.1010377.s010.xlsx-gene_list-Unnamed_8

Genes (15): PHF6, TMPRSS2, ACE2, SMARCE1, JMJD6, CABIN1, SMARCA4, KDM6A, SIAH1, DPP4, SMAD4, DYRK1A, PIAS2, SMARCA5, PHIP
Column: ppat.1010377.s010.xlsx-gene_list-Unnamed_9

Genes (59): CCDC91, VPS29, ATP6AP2, ARPC4, ATP6V1A, ACE2, PIK3C3, PGBDF, WASHC4, VPS35, ARSD, BAX, SPEN, UVRAG, VMA12, IFTAP, DLGAP4, ATP6AP1, FBXO33, ATP6V0D1, LAMP5, PCID2, CCDC22, USP33, COMMD3-BMI1, ACTR2, CCZ1B, WDR81, TOR1AIP1, PCDH17, ARPC3, BRPF1, RAB7A, CTSL, C5orf15, EMC9, ACTR3, ARPC4-TTLL3, ATP6V1G1, ATP6V1B2, CNOT4, GRID1, SNX27, CCDC93, RNASEK, COMMD2, ATP6V1H, ATP6V1C1, VPS26A, COMMD3, HDAC9, WDR91, ATP6V0C, ATP6V0B, PDZRN4, ATP6V1E1, KRTAP15-1, OFD1, EPHX3
Column: ppat.1010377.s010.xlsx-gene_list-Daniloski_Z_et_al_2

Genes (25): CHMP2A, AP2M1, ELOC, RAB2A, RBX1, G3BP1, DDX10, WDR18, ALG8, RTN4, VPS39, GIGYF2, EIF4E2, CYB5B, ELOB, TIMM10, ALG5, SUPT16H, VPS11, NPC2, RAB7A, SEPSECS, MIB1, SCAP, MOGS
Column: ppat.1010377.s010.xlsx-gene_list-Hoffmann_HH_et_al_3

Genes (36): DNAJC11, ACAD9, DCAF7, VPS11, NDUFAF1, VPS39, EIF4E2, SCAP, GPAA1, HS2ST1, MRPS27, PCF11, MOGS, FBL, RAB10, TPT1, NARS2, INTS4, ZBTB35, NPC2, TOMM70, PRIM2, DNAJC19, MIB1, GIGYF2, CSNK2B, PSMD4, SRP54, NDUFB9, SRP19, BCS1L, MRPS2, TBCA, MRPS25, SLC30A9, GRPEL1
Column: ppat.1010377.s010.xlsx-gene_list-Unnamed_12

Genes (45): ERGIC1, PTGES2, ELOB, MIPOL1, MRPS5, TRIM59, MAT2B, DCAKD, ACE2, VPS11, RHOA, MOGS, NDUFB9, NDUFAF2, RAB1A, EMC1, CYB5B, GOLGA2, MRPS27, ATP6AP1, DPH5, UBAP2L, RAB2A, PCNT, ECSIT, NGDN, NUP62, PIGO, TOR1AIP1, ZYG11B, NHERF1, DNMT1, SAAL1, CENPF, TOMM70, PPT1, ZC3H18, MRPS25, MRPS2, SIRT5, FAM162A, SIGMAR1, SEPSECS, POLA1, FASTKD5
Column: ppat.1010377.s010.xlsx-gene_list-Gordon_DE_et_al_4

Genes (35): IL17RA, CNTRL, BRD4, PPIL3, ADAM9, ACE2, CLIP4, ERP44, SIGMAR1, TAPT1, VPS39, BZW2, ALG11, PABPC1, OS9, ARF6, PPT1, RAB2A, RBM28, HMOX1, RAB7A, GNB1, SIL1, LMAN2, PTBP2, ETFA, NGDN, SCAP, BRD2, ATP6AP1, NEU1, PKP2, RAB18, BCS1L, ZDHHC5
Column: ppat.1010377.s010.xlsx-gene_list-Unnamed_14

Genes (17): WDR82, CAPN9, EIF3I, HIPK4, TNPO1, YTHDF1, OR2V2, MKX, GTF3C5, HK1, ACOX1, LCMT1, WASHC1, PRODH2, GOLGA8O, SMAD4, UST
Column: ppat.1010377.s010.xlsx-gene_list-Heaton_BE_et_al_5

Genes (18): C1orf174, RAD23B, SFT2D1, AGPS, LRIT3, CPVL, CCDC77, SRPK1, PDP2, LIN54, TPRG1, MYCL, SIK1, TMEM176A, FAM229A, ESR1, KCNH3, NSMCE4A
Column: ppat.1010377.s010.xlsx-gene_list-Unnamed_16

Genes (25): MYOCD, ARF5, TAS2R41, EXT1, MBTPS2, RHBDD3, TM6SF1, TMEM106B, CYS1, ACE2, THAP7, PLIN2, PCDH19, PECAM1, CHD6, B4GALT7, CUL4A, KCNK18, EXOC2, PRAME, EXOC8, EGR1, EXTL3, VAC14, SCAP
Column: ppat.1010377.s010.xlsx-gene_list-Wang_R_et_al_6

Genes (52): PIGR, ANKFN1, LTF, TMPRSS4, KCNS1, HKDC1, PTPRR, CCDC178, NUTM2B, VGLL3, COL17A1, ALPI, SAA1, FCAMR, SLC39A4, EPYC, SLC28A1, CTSS, CAPN8, CASP5, TCN1, BNIP5, GBP3, LRRC19, HOXB3, RSPH1, PAK5, MYO7B, SORCS2, DPEP1, SACK1B, AGR3, HEPH, KRT15, CXCL9, OAS1, TM4SF20, TUBAL3, ANXA13, ZNF439, GPR55, AKR1B15, PI3, HSD3B1, CHRNB4, FSTL4, TFF1, THSD4, EREG, PSMB9, SAA2, LCT
Column: ppat.1010377.s010.xlsx-gene_list-Sherman_EJ_and_Emmer_BT_7

Genes (71): FMN2, IRAK3, VGLL3, NPTX2, NKX3-1, HDGFL3, ZNF503, HEPH, LGI2, ZNF257, OAS1, CTSS, COL17A1, LAMA4, LCN2, NAT2, VWCE, LRRC66, BEX1, ADGRG7, ACE2, PI3, TMPRSS2, THBS4, TUBAL3, PLXDC2, RSPH1, HSD3B1, ERP27, SLC46A3, TIMP2, LGALS3BP, GALNT5, WLS, LBH, FCAMR, PRR15L, RND2, LRRC19, CDH12, SAA2, C4BPB, DDX60, HKDC1, IGDCC3, ZNF880, GP2, A2M, PIGR, SLPI, ZNF488, PAK5, COLEC11, IRS2, HDAC9, ANXA13, SORCS2, HOXB3, OAS3, MYO7B, DPYSL3, GBP3, CPN2, FSTL4, MGAM2, NDRG4, TMEM151A, SACK1B, TM4SF20, SLC25A24, AKR1B1
Column: ppat.1010377.s010.xlsx-gene_list-Unnamed_20

Genes (62): VSTM2A, SARDH, PRRC2A, IGF1, ABO, TIPE1, ASCL1, HDGFL2, PARPBP, PMCH, MYDGF, IL10RB, OAS2, CCR9, XCR1, LZTFL1, EGFR, PLIN4, PTPRS, MUC21, PAH, IFNAR1, PLIN3, YJU2, POU5F1, LST1, CCRL2, DONSON, PLIN5, RPH3A, RTP3, SEC61G, CCR3, DHX16, SHD, SLC6A20, UBXN6, RITA1, IFNAR2, LTF, CCR1, CCR5, TNF, OAS3, OAS1, GBGT1, LIMD1, FEM1A, PTPN11, OLIG1, IFNGR2, DPP9, RP1, SDS, CXCR6, LRRC2, TCF19, SACM1L, FYCO1, FSD1, CCHCR1, CCR2
Column: ppat.1010377.s010.xlsx-gene_list-this_study_1

Genes (99): IL1R2, VPS26A, DRD1, MAPK3, VPS11, FIG4, JAK1, EBP, SMARCA4, NPC1, ARF6, EMC2, DRD4, EMC9, EMC8, ATG16L1, ACE2, TET2, VMP1, EMC4, CD46, MTTP, DNMT1, OSBPL8, RAC1, SIGMAR1, PIK3C3, CTSB, EMC3, CDC42, HIF1A, FOXM1, OGG1, TMEM41B, BECN2, ESR2, SPNS1, RHOA, C5, DRD2, CAV1, C3, GNPTAB, FLT3, LYN, VPS29, SIRT1, BECN1, LTK, CTSS, CTSK, VPS35, ADAM17, TET3, AGTR2, C5AR2, ABL1, ARNT, CLTC, DNM2, ATG14, LTF, C3AR1, DDC, ULK1, TET1, EMC1, ACE, SCAP, JAK2, IL1R1, ARF1, TYK2, EMC10, UVRAG, TMPRSS2, FURIN, TRDMT1, TFAP4, DNMT3B, CTSL, AGTR1, IFNGR1, WDR81, ARHGAP26, NPC2, MAPK1, EMC7, TMEM97, CTSV, DRD3, ESR1, PPARG, EMC6, MMGT1, MAS1, DRD5, DNMT3A, CR1
Column: ppat.1010377.s010.xlsx-gene_list-Unnamed_22

Genes (75): INTU, CHRNB3, ERI2, NHLH2, ACY1, CHD7, KCTD5, SLC22A17, ZNF616, SLC25A29, ACSF3, NME3, APBA1, TCEAL9, KRTAP15-1, BAALC, NUAK2, FAM91A1, GMDS, GPR50, DGKE, APRT, TMPRSS2, ZNRF1, HNRNPA2B1, ELOVL3, NECAB1, NR2F6, PDPR, GPR155, PEG10, FRYL, GDA, ZNF791, MYL6B, IL23A, INTS2, HSD17B2, KLHL21, LAMA4, SHF, ZKSCAN2, ARHGEF18, MTSS2, CDCP1, TMEM182, SEC24B, STAMBP, SPATC1, CIB1, CFTR, ERVV-2, PIR, ZNF567, PLD3, MAPK3, MT1H, FBXW2, CX3CL1, IRF8, SMIM22, TMED9, CNOT1, TAT, SPANXA1, EEF2KMT, C1orf74, LRP12, ZNF799, PITPNM1, MDH2, TSPY1, CLCA4, NOMO1, APOBEC3F
Column: ppat.1010377.s010.xlsx-gene_list-Unnamed_23

Genes (20): LAMP2, RPF2, GINS1, ASH2L, GDF6, SNAI1, DUSP28, ISCA2, RPP21, EARS2, LMLN, DDI2, PRPF40B, ODF4, TRIAP1, VTN, TINF2, SNUPN, JARID2, TEFM
Column: ppat.1010377.s010.xlsx-gene_list-Unnamed_24

Genes (23): ANKZF1, ZBTB26, F13B, NPIPA5, KCNMB3, GNB5, CCNI, ROR2, NDNF, IFI44, CFTR, OR8K5, CPAMD8, CHIC2, MDGA2, SCYL2, SLC3A2, PWWP3B, ZBTB41, S100A12, TMEM266, MEX3D, USP17L1
Column: ppat.1010377.s010.xlsx-gene_list-Unnamed_25

Genes (22): GOLGA8O, VCP, VMA12, PIAS3, GOLGA8A, FNDC10, HSD17B14, NUDT4, ADAMTS6, HOMER2, PSME1, UROD, TRIB1, OAS1, NKAP, POU6F2, H2BC11, MMP21, OC90, RFX1, DDX60, SLC1A5
Column: ppat.1010377.s010.xlsx-gene_list-Unnamed_26

Genes (23): DDX47, GTPBP4, JDP2, FAM25A, PFDN4, MYO1H, CEP350, NDUFA2, TOM1L1, MT1A, HSD17B4, MIXL1, DDX18, ZNF599, ANAPC1, POLR3A, BRF1, STX4, ATP5PB, DTX2, ACE2, TONSL, DMGDH
Column: ppat.1010377.s010.xlsx-gene_list-Unnamed_27

Genes (23): TOX, NAGK, ACBD3, SMCO1, MPHOSPH8, RDX, FAM78A, DPEP2, ZFP91, CPOX, UTRN, POTEC, RBM44, AKAP17A, PEG3, DENR, P3H1, ADAM12, NUDT16L1, C2orf78, NDUFB2, PLCD3, MRAP2
Column: ppat.1010377.s010.xlsx-gene_list-Unnamed_28

Genes (61): SLC6A20, LRRC2, DONSON, OAS1, YJU2, FEM1A, SARDH, LZTFL1, PARPBP, CXCR6, PLIN3, SACM1L, LST1, RP1, LTF, SEC61G, OLIG1, FYCO1, SDS, CCR1, POU5F1, PLIN5, LIMD1, IGF1, IFNGR2, PLIN4, CCR2, VSTM2A, PTPRS, OAS2, CCRL2, IL10RB, PMCH, MUC21, OAS3, CCHCR1, PAH, RPH3A, DHX16, FSD1, TIPE1, TNF, MYDGF, XCR1, CCR3, TCF19, RTP3, CCR9, UBXN6, ASCL1, CCR5, RITA1, DPP9, GBGT1, IFNAR2, PTPN11, SHD, EGFR, PRRC2A, ABO, IFNAR1
Column: ppat.1010377.s011.xlsx-GWAS_candidates-Gene
Caption: screens [29–36], genes in proximity to human GWAS loci associated with COVID-19 susceptibility [37] (**S2 Table**)  GWAS candidate gene identification.Top-scoring SNPs associated with COVID-19 infection are listed along with candidate causal genes selected by either their physical proximity or Polygenic Prioritization Score [57].(XLSX)  Click here for additional data file

Paper: PMC8929698
